Paper: PMC10963236
Gene lists read by software from the paper's tables and supplementary files (Rummagene). Names were converted to human gene symbols, whatever the organism studied; row order is not kept.

Column: main.nxml-Table_3-Target_name
Genes (5): CXCL10 CXCL8 MAPK14 NFKB1 RELA
